Paper: PMC11486635
Source: Rummagene, which extracts columns of genes from supplementary tables. Genes are given as human symbols even where the study used another organism, and not in the table's order.

Column: 41392_2024_Article_1980.nxml-Table_1-IRFs
Genes (9): IRF1, IRF2, IRF3, IRF4, IRF5, IRF6, IRF7, IRF8, IRF9
